Paper: PMC11476535 (part 2 of 2)
Source: Rummagene, which extracts columns of genes from supplementary tables. Genes are given as human symbols even where the study used another organism, and not in the table's order.

Column: 12864_2024_10820_MOESM5_ESM.xlsx-Unique_Up-gene
Genes (266): ABCC5, ABRACL, ABTB3, ACAD11, ACLY, ACSL3, ACSS2, ACTN3, AHI1, AJUBA, AKIRIN2, AKR1A1, ALDH1A3, AMTN, ANKRA2, AP2M1, APBA3, APC, APCDD1L, ARFGEF1, ARHGAP10, ARHGAP32, ARL4A, ARL4C, ASAH1, ASPSCR1, ASTE1, ATP13A4, ATP2C1, BCAS4, BICDL1, BMP2, BNC1, BNIP3, BZW2, C1D, C1GALT1, C2CD2L, CADM1, CALCOCO2, CCDC148, CCDC159, CCDC171, CCDC69, CCDC91, CCDC93, CD2AP, CDCP1, CEP112, CERS4, CHD7, CHI3L1, CIAO2B, CLTC, CMTM8, COMMD9, CPO, CPXM1, CRABP1, CRPPA, CRYM, CSAD, CSGALNACT1, CYP20A1, CYP51A1, CYTH3, DCBLD2, DCT, DDR1, DDRGK1, DENND2C, DGKZ, DHRS12, DHRS3, DLG1, DLK2, DLX4, DNAJC3, DNPH1, DOCK8, DPYSL2, DRC9, EFHC2, ESRRA, EXO5, FADS1, FAM117B, FASN, FBXW5, FBXW7, FDFT1, FDXR, FGF12, FHDC1, FMO2, FOCAD, FOXP4, FSCN1, FTH1, FUCA1, GALNS, GALR3, GBA1, GCC2, GDE1, GDPD5, GINM1, GLI3, GPR153, GPRC5A, GPRC5B, GRIA3, GSE1, GSS, HMGCR, HSD17B2, IAH1, IDE, IFNGR1, IFNGR2, IGFBP6, INAVA, INPP5D, IQGAP2, ITGB4, JAG2, KITLG, KLHL42, KRT15, KRT19, KRT5, LCLAT1, LDHA, LMCD1, LNX2, LPAR3, LRP1, LURAP1L, LYNX1, MAN2B1, MAP2, MAPK14, MAPRE2, MARCKS, MED31, MIX23, MREG, MRPL54, MT-CO2, MTA3, MTHFD2, MYH7B, MYL6B, NDFIP1, NDP, NDUFAF1, NDUFB4, NEK1, NET1, NGEF, NMRAL1, NPTX2, NRIP1, NRP1, NSDHL, NSMCE1, OGFRL1, PAG1, PAOX, PCSK7, PDE5A, PDLIM7, PEX16, PHGDH, PHLDB2, PHOSPHO2, PIP4K2A, PPA2, PPEF1, PPIB, PPIF, PPM1B, PPP1R13B, PPP2R3A, PPP2R5A, PRDM1, PRDX5, PRKAR1B, PTPN1, RAB1A, RAB20, RAB32, RALB, RAP2C, RARB, RDH10, REL, RESF1, RFXAP, RNF128, RUNDC3A, S100A10, S100A12, S100A8, SAMD8, SCARB1, SDC4, SDF2L1, SERPINB8, SESN2, SIPA1L2, SLC15A4, SLC1A4, SLC25A24, SLC35E3, SLC39A14, SLC3A2, SLC7A1, SLC7A5, SLK, SMAD2, SNX18, SOAT1, SPRYD3, SQLE, SREBF2, ST3GAL1, ST6GALNAC4, STEAP2, STK26, SUCO, TAF1B, TARDBP, TECR, TET2, TEX2, TEX264, TFRC, TIMP1, TM2D2, TMEM218, TMF1, TMX4, TNFRSF6B, TNS4, TOMM70, TSPAN18, TUSC3, TXNDC17, UBA5, UBR3, UGP2, USE1, VAT1L, VSNL1, WARS1, WDFY3, WFS1, WNT10A, WNT5B, YES1, ZBTB7A, ZFHX3, ZMIZ1, ZNF503, ZNF703

Column: 12864_2024_10820_MOESM6_ESM.xlsx-Annotation-MyList
Genes (1681): AAK1, AASDHPPT, ABCA1, ABHD10, ABHD11, ABHD14A, ABHD5, ABL1, ABLIM1, ABTB3, ACAP2, ACD, ACER3, ACIN1, ACO1, ACOT8, ACP3, ACSF2, ACSL5, ACTB, ACTBL2, ACTN1, ACTN3, ADAM10, ADAMTS12, ADARB1, ADD1, ADGRF4, ADIRF, ADK, ADM, ADNP, AGO4, AGPAT2, AGRN, AHCTF1, AHCY, AHSA1, AIDA, AIFM1, AJUBA, AK1, AK8, AKAP1, AKAP8, AKTIP, ALDH1A3, ALDH3B2, ALG2, ALMS1, ALOXE3, AMOTL1, ANAPC13, ANAPC16, ANKRD22, ANKRD29, ANKRD35, ANKRD54, ANKRD9, ANXA1, AOPEP, AP2A2, AP3B1, APEX2, API5, APLP2, APOE, APPBP2, APPL1, APPL2, ARAP2, AREG, ARHGAP18, ARHGAP21, ARHGAP24, ARHGAP29, ARHGAP35, ARHGEF26, ARHGEF28, ARID2, ARID4A, ARID4B, ARL13B, ARL8B, ARPC3, ARRDC4, ARSJ, ASAP1, ASCC2, ASH1L, ASH2L, ASL, ASPG, ASPH, ASRGL1, ASS1, ATAT1, ATE1, ATF2, ATF3, ATF4, ATF7IP, ATG10, ATG4C, ATIC, ATM, ATN1, ATOSA, ATP13A3, ATP1B1, ATP5F1C, ATP5IF1, ATP6V0A1, ATP6V1A, ATP6V1B2, ATP6V1C1, ATR, ATRIP, ATXN7L3B, AXIN2, AZIN1, B4GALT1, B4GALT5, B9D1, BACH1, BAHCC1, BAMBI, BANP, BARX2, BBLN, BBS12, BCAM, BCAP29, BCAR1, BCAS3, BCAT2, BCL2L11, BCL7C, BCLAF1, BDNF, BEX5, BGN, BHLHE40, BICDL2, BIRC2, BLVRB, BMP4, BMS1, BNC1, BNC2, BNIP2, BPNT2, BPTF, BRAF, BRD1, BRD8, BRI3, BRIX1, BTBD3, BTBD7, BTG1, BTG3, C11orf98, C12orf57, C18orf54, C1QBP, C1QTNF12, C1S, C1orf35, C21orf91, C2CD3, C2CD5, C5orf22, C6orf136, C9orf152, CA2, CAD, CADM1, CALD1, CALR, CALU, CAMK1, CAMKK1, CAPG, CAPSL, CARD19, CASK, CAVIN3, CCAR1, CCDC117, CCDC183, CCDC191, CCDC66, CCDC69, CCDC88C, CCK, CCNE1, CCNG2, CCNT1, CCP110, CCS, CCSAP, CD164L2, CD44, CD9, CDADC1, CDC14C, CDC23, CDC27, CDC40, CDC42EP1, CDCA7L, CDH1, CDH3, CDH6, CDK14, CDK2, CDK4, CDKN3, CDS1, CEBPZ, CENPC, CENPI, CENPQ, CEP164, CEP170, CEP250, CEP350, CEP57, CEP70, CEP78, CEP85, CEP85L, CERK, CERS3, CFAP210, CFAP300, CFDP1, CFL2, CFLAR, CHCHD7, CHD4, CHD8, CHD9, CHEK2, CHGA, CHMP4B, CHMP4C, CIAPIN1, CIART, CIB1, CIC, CIDEA, CILK1, CIT, CIZ1, CKB, CKM, CLCA2, CLDN1, CLDN4, CLDND1, CLEC4G, CLIC3, CLIC4, CLIP2, CLK1, CLPP, CLPTM1L, CMPK1, CMTM8, CNFN, CNKSR3, CNOT3, CNOT6L, CNST, COL14A1, COL16A1, COL17A1, COL4A1, COLGALT1, COMMD1, COMMD4, COPRS, COPS3, COQ7, COQ9, CORO1B, CORO1C, COTL1, COX17, CPNE2, CPNE8, CPO, CPSF1, CPSF2, CPXM1, CPXM2, CRABP1, CREB1, CREBBP, CRLF3, CRYAB, CRYBG2, CRYL1, CRYM, CRYZL1, CSAD, CSE1L, CSK, CSKMT, CSNK1G2, CSNK1G3, CSNK2A2, CSRP1, CSRP2, CST3, CTCF, CTDSPL, CTSH, CTSV, CTTNBP2, CUEDC2, CUX1, CWC15, CWF19L2, CWH43, CYBA, CYLD, CYP20A1, CYP26B1, CYP4F22, CYRIA, DAAM1, DAPL1, DBI, DBNDD2, DCBLD2, DCLK3, DCLRE1A, DCT, DCTD, DCXR, DDIT3, DDR1, DDX17, DDX18, DDX42, DDX5, DDX55, DECR1, DENND6B, DENR, DERL1, DERL3, DGAT2, DGCR2, DGKA, DGKD, DGKH, DGKZ, DHRS3, DHTKD1, DHX32, DHX36, DHX9, DIDO1, DIP2C, DIPK1C, DKKL1, DLEC1, DLK2, DLX5, DMXL2, DNAAF4, DNAJC4, DNAJC7, DNAJC8, DNLZ, DNTTIP1, DOCK1, DOCK7, DOCK8, DOHH, DOK4, DPCD, DPH7, DPM1, DPM3, DPP7, DPP8, DPY19L1, DRG2, DSC2, DSG1, DSG3, DTNBP1, DTWD1, DUSP1, DYNC2H1, DYNLRB1, DYNLT3, DYRK1B, DYRK2, EAF1, EBNA1BP2, ECH1, ECHDC1, EDF1, EDNRA, EEA1, EED, EEF1D, EEFSEC, EEIG2, EFHD1, EFHD2, EFNA2, EFR3A, EFTUD2, EGFR, EGLN2, EGLN3, EGR3, EIF1, EIF2AK1, EIF2AK3, EIF2B3, EIF3I, EIF4A3, EIF4G3, ELAVL1, ELF2, ELL2, ELMO2, ELOVL6, ELOVL7, EMC4, EMD, EME1, EMG1, ENAH, ENTPD3, EOGT, EPC1, EPC2, EPCAM, EPHA4, EPM2AIP1, EPS15, ERAP2, ERGIC2, ESF1, ESPL1, ESRP1, ETAA1, ETFA, ETFDH, ETHE1, ETS2, ETV5, EVC, EVI5, EVL, EXT1, F2R, FABP9, FADS1, FAF1, FAM120A, FAM135A, FAM13B, FAM162A, FAM167A, FAM169A, FAM171B, FAM193A, FAM229A, FAM229B, FAM3C, FANCI, FAR1, FARSB, FASTKD3, FAT1, FBXL6, FBXO21, FBXO30, FBXO31, FBXO4, FBXW7, FCHO2, FDX1, FEN1, FERMT2, FGD6, FGF2, FGFRL1, FGGY, FHL3, FHOD3, FILIP1L, FKBP9, FKBPL, FLRT3, FMC1, FMNL3, FMO2, FNBP4, FNDC3A, FOSL2, FOXK2, FOXN3, FPGS, FRAS1, FRMD4B, FRMD8, FRY, FSAF1, FSCN1, FTH1, FTO, FUZ, FXR1, FZD3, FZD7, FZR1, G3BP1, GABPB1, GADD45B, GADD45G, GALK1, GALNT14, GAN, GARRE1, GAS2L3, GATA3, GATM, GBE1, GCC2, GCLC, GEMIN5, GET4, GGH, GHR, GINS4, GIPC1, GKAP1, GLB1, GLDN, GLE1, GLG1, GLI3, GLOD4, GLRX3, GMDS, GNA11, GNA15, GNAI2, GNMT, GOLM2, GPAA1, GPAT2, GPAT4, GPATCH8, GPHN, GPN3, GPNMB, GPR161, GPR180, GPRC5B, GPRC5C, GPS2, GPSM2, GPX1, GRAMD1A, GRB2, GRHL2, GRIPAP1, GRK6, GRN, GRTP1, GSDMA, GSTM3, GTF2A1, GTF3C2, GUCY2C, GYG1, H1-0, H1-3, H2AC21, H2AX, H2BC11, H2BC18, H2BC21, HADHA, HAGH, HBP1, HCCS, HCFC1, HDAC1, HDAC5, HDGFL2, HELZ, HEPHL1, HIC2, HINFP, HIVEP2, HK1, HLTF, HM13, HMBOX1, HMGCS1, HMGXB4, HMOX2, HNRNPH1, HNRNPUL1, HOXC13, HPCAL1, HPRT1, HS3ST2, HS3ST6, HSD17B14, HSD17B4, HSD17B8, HSDL2, HSP90AB1, HSP90B1, HSPA14, HSPA4L, HSPA5, HSPA9, HSPB1, HSPB8, HSPH1, HTATSF1, HTRA1, HUS1, HYI, IARS2, ICA1, ICE1, ID1, ID3, IER5L, IFIT5, IFNGR2, IFRD1, IFT43, IFT52, IFT74, IFT81, IFT88, IGF1R, IGF2BP2, IGFBP2, IGFBP6, IGFLR1, IGSF8, IL13RA1, IL17RC, IL1RAP, IL20RB, IL36R, ILF2, ILKAP, IMPDH2, INKA2, INO80, INPP4A, INPP5A, INPP5B, INSYN1, INTU, IPO13, IQGAP2, IRX3, ITGA2, ITGA6, ITGAV, ITGB1, ITGB4, ITGB5, ITM2B, ITPR2, IVNS1ABP, IWS1, JAG1, JAG2, JARID2, JMJD1C, JUP, KANK1, KANSL1L, KANSL2, KAT6A, KAT7, KCMF1, KCNK1, KCTD3, KDM1B, KDM2A, KEAP1, KHDRBS1, KIAA0232, KIAA0586, KIAA1217, KIAA1671, KIF13A, KIF24, KIFAP3, KLF2, KLF3, KLF5, KLHL15, KLHL23, KLK10, KLK12, KMT2E, KMT5C, KPNB1, KRCC1, KRT14, KRT15, KRT17, KRT19, KRT27, KRT35, KRT5, KRT7, KRT71, KRT75, KRT78, KRT80, KRT84, KRT85, KRTCAP3, KTN1, LACTB2, LAMB1, LAP3, LAPTM4A, LARGE2, LARP1, LARP1B, LCA5, LCAT, LCOR, LDB1, LEF1, LEMD3, LENG1, LGALS1, LGALSL, LGR4, LHX2, LIMCH1, LIMD1, LIN54, LIN9, LLGL2, LMAN1, LMAN2, LMF2, LMNA, LNPEP, LNX2, LPAR6, LPIN2, LPIN3, LRCH3, LRP2, LRRC26, LRRC45, LRRC49, LRRFIP2, LSM11, LSM14A, LSR, LTBP4, LTBR, LUZP1, LXN, LY6G6D, LYPD3, LYPLAL1, LZTS1, MAB21L4, MACF1, MACROH2A2, MAGED2, MALT1, MAN1A2, MAN2B1, MANF, MANSC1, MAP1B, MAP7, MAP7D1, MAPK13, MAPK9, MAPRE2, MARCKS, MARCKSL1, MARK1, MARK3, MAST2, MB21D2, MBD4, MBOAT1, MBTPS1, MCMBP, MCPH1, MCTP2, MCUB, MDC1, MDFI, MDN1, ME2, MEAF6, MED13, MED13L, MED16, MED27, MED30, MEIS1, MEN1, MESD, METTL21A, METTL6, MEX3C, MEX3D, MFGE8, MGA, MGAT5, MGME1, MGST2, MGST3, MICAL2, MIER1, MINDY2, MINDY3, MIOS, MISO1, MLEC, MLF1, MLH3, MLLT1, MLLT10, MLLT3, MMP1, MMS22L, MOCOS, MOGAT1, MOSMO, MOSPD1, MOV10, MOXD1, MPHOSPH10, MPHOSPH8, MPP2, MPZL1, MPZL3, MRAS, MRE11, MRPL19, MRPL22, MRPL35, MRPL42, MRPL46, MRPS21, MRPS24, MRPS25, MRPS30, MSL1, MSL2, MSN, MSX1, MT-ND1, MT-ND3, MT-ND4L, MT3, MT4, MTA2, MTBP, MTCH2, MTERF3, MTPAP, MTPN, MTRES1, MTRFR, MVK, MYEF2, MYH14, MYH3, MYO1B, MYO5C, MYO9A, N4BP2, NAA38, NAALADL2, NACC2, NALF2, NAP1L4, NAPRT, NARS2, NAV2, NAXE, NBDY, NBN, NCBP3, NCK2, NCKAP5, NCOA3, NCOA5, NCOA6, NCOR2, NCS1, NCSTN, NDE1, NDFIP2, NDRG1, NDUFA2, NDUFAF7, NDUFB2, NDUFS6, NEDD1, NEDD4L, NEDD8, NEK7, NET1, NEXN, NF1, NFATC3, NFKBIA, NIBAN1, NIPAL3, NIPBL, NKD1, NKTR, NME3, NME4, NNT, NOL8, NOP9, NOTCH3, NOTUM, NOVA1, NOXA1, NPAT, NPNT, NPRL2, NPTX2, NR1D2, NR4A2, NSD1, NSD2, NSFL1C, NSMAF, NT5DC1, NT5DC2, NTHL1, NUDT12, NUDT9, NUFIP2, NUMA1, NUP153, NUP155, NUP160, NUP42, NUP50, NUP58, NUP85, NUP98, NUPR1, NXPH3, OAZ1, OBI1, ODF2, ODF2L, OPTN, ORC5, OSBPL11, OSBPL6, OSTF1, OXA1L, OXLD1, P4HA1, PADI3, PAGR1, PAK1IP1, PAK2, PALB2, PALMD, PALS1, PAM, PANK2, PANX1, PAPSS1, PARD3B, PARD6B, PARD6G, PARK7, PARP16, PAXBP1, PAXIP1, PAXX, PBRM1, PCBD2, PCBP2, PCDH7, PCDHGC4, PCF11, PCIF1, PCK2, PCM1, PCSK1, PCYOX1, PDCD5, PDCL, PDE4D, PDE4DIP, PDE5A, PDE7A, PDE9A, PDIA3, PDIA4, PDSS2, PDZK1IP1, PDZRN3, PELI1, PELP1, PERP, PEX11A, PFKP, PGK1, PGP, PGRMC2, PHAX, PHB2, PHF1, PHF13, PHF19, PHF20, PHF20L1, PHGDH, PHKA2, PHLDB3, PHTF2, PIAS1, PIGF, PIGK, PIGO, PIM3, PINX1, PIP5K1C, PITPNA, PKD2, PKM, PKN1, PKNOX1, PKP1, PKP4, PLA2G4A, PLBD1, PLCG1, PLCH2, PLD3, PLEK2, PLEKHA3, PLEKHA7, PLEKHH3, PLIN2, PLK2, PLOD3, PLRG1, PLS3, PLXNA2, PMEPA1, PMS2, PNISR, POC1A, POC5, PODXL2, POF1B, POFUT2, POGLUT2, POLB, POLD2, POLH, POLR1E, POLR2F, POLR2G, POLR3GL, PPA1, PPA2, PPL, PPM1K, PPME1, PPP1R13B, PPP1R14C, PPP1R15B, PPP1R36, PPP2CA, PPP2R1B, PPP2R5C, PPP2R5E, PPP4R2, PPP4R3A, PPP4R3B, PRDM2, PRICKLE1, PRIMPOL, PRKAB1, PRKACB, PRKAR1A, PRKAR2B, PRKCA, PRKD3, PRKRA, PRMT2IP, PROM1, PRPH, PRR5L, PRRC2A, PRXL2A, PRXL2B, PSAT1, PSD3, PSEN2, PSMA3, PSMC2, PSMD11, PSMD4, PSMD8, PSME1, PSME2, PSMG1, PSPC1, PSPH, PSTPIP1, PTBP2, PTGER2, PTK2, PTK6, PTPDC1, PTPN14, PTPN18, PTPRA, PTPRE, PTRH2, PUDP, PUF60, PUM2, PURA, PUS1, PUS7, PWWP2A, PWWP3A, PYCR1, QRFPR, QSER1, RAB14, RAB15, RAB18, RAB20, RAB21, RAB24, RAB40B, RAB8B, RABEP1, RAE1, RAI14, RALGAPA2, RALGPS2, RAMP2, RANBP2, RASD2, RASEF, RASL11A, RASSF8, RASSF9, RB1, RBBP6, RBBP8, RBKS, RBM10, RBM12, RBM15, RBM23, RBM26, RBM39, RBPJ, RCC1, RCN2, RDM1, RDX, REEP3, REL, RELL1, REPS1, RESF1, REV1, REV3L, REXO5, RFC5, RFWD3, RGL1, RGS12, RHEB, RHEBL1, RHOQ, RHOT1, RHOV, RIC8B, RIGI, RIN2, RING1, RIOK1, RIOK3, RIT1, RLIM, RNASEH2A, RND3, RNF114, RNF149, RNF180, RNF187, RNF19B, RNF208, RNF216, RNF217, RNF38, RNF8, RNH1, RO60, RPA2, RPAP3, RPGRIP1L, RPLP2, RPN2, RPP30, RPS18, RPS20, RRAGB, RRBP1, RRP15, RRP9, RSBN1, RSF1, RTKN2, RUNX2, RWDD3, RYBP, S100A1, S100A10, S100A11, S100A13, S100A2, SAAL1, SACK1B, SACK1G, SAFB2, SALL2, SAMD5, SANBR, SAP30, SAR1B, SAT2, SBF2, SBNO1, SBSN, SCAF11, SCAF8, SCAP, SCAPER, SCARB1, SCLY, SCN4B, SCNM1, SCP2, SCPEP1, SDE2, SDF4, SEC14L1, SEC22A, SEC62, SECISBP2L, SELENBP1, SEMA3F, SENP6, SERBP1, SERGEF, SERINC2, SERINC5, SERPINB13, SERPINB5, SERPINF1, SERTAD4, SESN3, SETBP1, SETD2, SETD5, SETX, SF3B2, SF3B3, SFN, SFR1, SFT2D2, SGK3, SGO2, SH3GLB1, SH3YL1, SHARPIN, SHBG, SHF, SHISAL1, SHROOM2, SIAH2, SIK2, SIPA1L1, SIRT1, SIX5, SKIC2, SLC16A11, SLC16A7, SLC1A4, SLC20A1, SLC25A33, SLC30A5, SLC35A1, SLC35G1, SLC38A1, SLC38A2, SLC39A8, SLC3A2, SLC40A1, SLC5A10, SLC67A1, SLC7A1, SLC7A11, SLC7A5, SLCO3A1, SLCO4A1, SLCO5A1, SLF2, SMAD1, SMAD5, SMAD9, SMAP2, SMARCA2, SMARCB1, SMARCC2, SMARCD1, SMARCD3, SMCHD1, SMDT1, SMPD2, SMPDL3B, SMS, SMYD2, SNAI2, SNF8, SNRNP25, SNRNP40, SNRNP48, SNTB2, SNX5, SNX8, SOD1, SON, SORBS1, SORBS2, SORT1, SOX9, SP1, SP3, SP4, SPAG9, SPART, SPATA6, SPATS2L, SPCS1, SPG7, SPIDR, SPINK5, SPINK6, SPINT1, SPOP, SPPL2A, SPPL3, SPRED1, SPRYD7, SPTBN1, SPTBN2, SPTLC2, SPTLC3, SRBD1, SRD5A3, SRF, SRFBP1, SRI, SRSF2, SSBP2, SSX2IP, ST6GAL2, STAG2, STAMBP, STARD10, STAT5B, STC1, STIL, STIM1, STK39, STOML2, STT3B, STX17, STX19, STX2, STX8, STXBP6, SUDS3, SUGP2, SUGT1, SULT2B1, SUPT20H, SUPT6H, SVIP, SYNGR1, SYNM, SYPL1, SYTL1, TACC1, TACC2, TACSTD2, TAF1D, TAF4, TAF8, TAMALIN, TASOR, TAX1BP1, TBC1D2, TBC1D31, TBC1D4, TBC1D7, TBC1D8, TBC1D8B, TBL1XR1, TBL3, TCEA2, TCF12, TCFL5, TCP1, TDP1, TEAD1, TEC, TENM4, TENT4A, TEP1, TERF1, TERF2, TES, TFAM, TFAP2A, TFDP2, TGDS, TGFB1, TGFBI, TGIF1, TGM1, TH, THAP4, THBS1, THYN1, TIAL1, TIAM1, TIMM13, TIMP1, TIPARP, TIPE3, TJAP1, TKT, TLE4, TLK1, TLN1, TLN2, TM4SF1, TM9SF3, TMBIM1, TMED4, TMEFF1, TMEM132A, TMEM154, TMEM160, TMEM192, TMEM205, TMEM218, TMEM237, TMEM238, TMEM258, TMEM263, TMEM39B, TMEM42, TMEM59, TMEM65, TMEM67, TMOD3, TMTC3, TMTC4, TMUB1, TNFRSF19, TNNI1, TNPO1, TNS2, TNS4, TOE1, TONSL, TOX4, TP53, TP53BP1, TP53I13, TP53INP2, TP63, TP73, TPD52L1, TPK1, TPM1, TPMT, TPST1, TRABD, TRAPPC2L, TRAPPC5, TRIB1, TRIB2, TRIM2, TRIM29, TRIM37, TRIM59, TRIM7, TRIP11, TRMT2A, TRPM7, TSC22D1, TSEN2, TSHZ1, TSHZ3, TSLIG3B, TSPAN12, TSPAN18, TSPAN6, TSPAN9, TSPO, TSR3, TTC14, TTC3, TTC39B, TTC7B, TTLL2, TTLL7, TUBB6, TUBG1, TUBG2, TUBGCP3, TUBGCP5, TUSC3, TUT7, TXNDC17, TYW3, U2SURP, UBA52, UBAC1, UBB, UBE2O, UBE3A, UBL3, UBP1, UBTF, UBXN1, UBXN2A, UBXN4, UCKL1, UFSP1, UNG, UPF2, UPK3B, UQCRC1, URI1, UROD, USP12, USP16, USP24, USP46, USP7, UTP18, UTP20, UTP25, UTP3, UTRN, VAMP5, VAMP8, VAV3, VDAC1, VEGFA, VSIG8, VSNL1, WAC, WDR41, WDR43, WDR47, WDR62, WEE1, WIPI1, WNK2, WNT11, WNT5A, WRN, WWC2, XG, XIAP, XKRX, XPO1, XRCC5, YAP1, YDJC, YEATS4, YES1, YIF1A, YLPM1, YTHDC1, YTHDC2, YTHDF2, YWHAB, YY1, ZBTB41, ZBTB44, ZC2HC1A, ZC3H13, ZC3H7A, ZC3H8, ZCCHC10, ZCCHC2, ZDHHC13, ZDHHC18, ZDHHC8, ZFAND3, ZFHX3, ZFR, ZFYVE9, ZMIZ1, ZMPSTE24, ZMYM1, ZMYM3, ZMYND11, ZNF148, ZNF205, ZNF226, ZNF277, ZNF281, ZNF292, ZNF318, ZNF32, ZNF326, ZNF428, ZNF451, ZNF507, ZNF518B, ZNF567, ZNF569, ZNF608, ZNF609, ZNF644, ZNF653, ZNF689, ZNF704, ZNF750, ZNF827, ZNHIT6, ZNRF3, ZRANB1, ZSCAN2, ZUP1

Column: 12864_2024_10820_MOESM6_ESM.xlsx-Annotation-Gene_Symbol
Genes (1687): AAK1, AASDHPPT, ABCA1, ABHD10, ABHD11, ABHD14A, ABHD5, ABL1, ABLIM1, ABTB3, ACAP2, ACD, ACER3, ACIN1, ACO1, ACOT8, ACP3, ACSF2, ACSL5, ACTB, ACTBL2, ACTN1, ACTN3, ADAM10, ADAMTS12, ADARB1, ADD1, ADGRF4, ADIRF, ADK, ADM, ADNP, AGO4, AGPAT2, AGRN, AHCTF1, AHCY, AHSA1, AIDA, AIFM1, AJUBA, AK1, AK8, AKAP1, AKAP8, AKTIP, ALDH1A3, ALDH3B2, ALG2, ALMS1, ALOXE3, AMOTL1, ANAPC13, ANAPC16, ANKRD22, ANKRD29, ANKRD35, ANKRD54, ANKRD9, ANXA1, AOPEP, AP2A2, AP3B1, APEX2, API5, APLP2, APOE, APPBP2, APPL1, APPL2, ARAP2, AREG, ARHGAP18, ARHGAP21, ARHGAP24, ARHGAP29, ARHGAP35, ARHGEF26, ARHGEF28, ARID2, ARID4A, ARID4B, ARL13B, ARL8B, ARPC3, ARRDC4, ARSJ, ASAP1, ASCC2, ASH1L, ASH2L, ASL, ASPG, ASPH, ASRGL1, ASS1, ATAT1, ATE1, ATF2, ATF3, ATF4, ATF7IP, ATG10, ATG4C, ATIC, ATM, ATN1, ATOSA, ATP13A3, ATP1B1, ATP5F1C, ATP5IF1, ATP6V0A1, ATP6V1A, ATP6V1B2, ATP6V1C1, ATR, ATRIP, ATXN7L3B, AXIN2, AZIN1, B4GALT1, B4GALT5, B9D1, BACH1, BAHCC1, BAMBI, BANP, BARX2, BBLN, BBS12, BCAM, BCAP29, BCAR1, BCAS3, BCAT2, BCL2L11, BCL7C, BCLAF1, BDNF, BEX5, BGN, BHLHE40, BICDL2, BIRC2, BLVRB, BMP4, BMS1, BNC1, BNC2, BNIP2, BPNT2, BPTF, BRAF, BRD1, BRD8, BRI3, BRIX1, BTBD3, BTBD7, BTG1, BTG3, C11orf98, C12orf57, C18orf54, C1QBP, C1QTNF12, C1S, C1orf35, C21orf91, C2CD3, C2CD5, C5orf22, C6orf136, C9orf152, CA2, CAD, CADM1, CALD1, CALR, CALU, CAMK1, CAMKK1, CAPG, CAPSL, CARD19, CASK, CAVIN3, CCAR1, CCDC117, CCDC183, CCDC191, CCDC66, CCDC69, CCDC88C, CCK, CCNE1, CCNG2, CCNT1, CCP110, CCS, CCSAP, CD164L2, CD44, CD9, CDADC1, CDC14C, CDC23, CDC27, CDC40, CDC42EP1, CDCA7L, CDH1, CDH3, CDH6, CDK14, CDK2, CDK4, CDKN3, CDS1, CEBPZ, CENPC, CENPI, CENPQ, CEP164, CEP170, CEP250, CEP350, CEP57, CEP70, CEP78, CEP85, CEP85L, CERK, CERS3, CFAP210, CFAP300, CFDP1, CFL2, CFLAR, CHCHD7, CHD4, CHD8, CHD9, CHEK2, CHGA, CHMP4B, CHMP4C, CIAPIN1, CIART, CIB1, CIC, CIDEA, CILK1, CIT, CIZ1, CKB, CKM, CLCA2, CLDN1, CLDN4, CLDND1, CLEC4G, CLIC3, CLIC4, CLIP2, CLK1, CLPP, CLPTM1L, CMPK1, CMTM8, CNFN, CNKSR3, CNOT3, CNOT6L, CNST, COL14A1, COL16A1, COL17A1, COL4A1, COLGALT1, COMMD1, COMMD4, COPRS, COPS3, COQ7, COQ9, CORO1B, CORO1C, COTL1, COX17, CPNE2, CPNE8, CPO, CPSF1, CPSF2, CPXM1, CPXM2, CRABP1, CREB1, CREBBP, CRLF3, CRYAB, CRYBG2, CRYL1, CRYM, CRYZL1, CSAD, CSE1L, CSK, CSKMT, CSNK1G2, CSNK1G3, CSNK2A2, CSRP1, CSRP2, CST3, CTCF, CTDSPL, CTSH, CTSV, CTTNBP2, CUEDC2, CUX1, CWC15, CWF19L2, CWH43, CYBA, CYLD, CYP20A1, CYP26B1, CYP4F22, CYRIA, DAAM1, DAPL1, DBI, DBNDD2, DCBLD2, DCLK3, DCLRE1A, DCT, DCTD, DCXR, DDIT3, DDR1, DDX17, DDX18, DDX42, DDX5, DDX55, DECR1, DENND6B, DENR, DERL1, DERL3, DGAT2, DGCR2, DGKA, DGKD, DGKH, DGKZ, DHRS3, DHTKD1, DHX32, DHX36, DHX9, DIDO1, DIP2C, DIPK1C, DKKL1, DLEC1, DLK2, DLX5, DMXL2, DNAAF4, DNAJC4, DNAJC7, DNAJC8, DNLZ, DNTTIP1, DOCK1, DOCK7, DOCK8, DOHH, DOK4, DPCD, DPH7, DPM1, DPM3, DPP7, DPP8, DPY19L1, DRG2, DSC2, DSG1, DSG3, DTNBP1, DTWD1, DUSP1, DYNC2H1, DYNLRB1, DYNLT3, DYRK1B, DYRK2, EAF1, EBNA1BP2, ECH1, ECHDC1, EDF1, EDNRA, EEA1, EED, EEF1D, EEFSEC, EEIG2, EFHD1, EFHD2, EFNA2, EFR3A, EFTUD2, EGFR, EGLN2, EGLN3, EGR3, EIF1, EIF2AK1, EIF2AK3, EIF2B3, EIF3I, EIF4A3, EIF4G3, ELAVL1, ELF2, ELL2, ELMO2, ELOVL6, ELOVL7, EMC4, EMD, EME1, EMG1, ENAH, ENTPD3, EOGT, EPC1, EPC2, EPCAM, EPHA4, EPM2AIP1, EPRS1, EPS15, ERAP2, ERGIC2, ESF1, ESPL1, ESRP1, ETAA1, ETFA, ETFDH, ETHE1, ETS2, ETV5, EVC, EVI5, EVL, EXT1, F2R, FABP3, FABP9, FADS1, FAF1, FAM120A, FAM135A, FAM13B, FAM162A, FAM167A, FAM169A, FAM171B, FAM193A, FAM229A, FAM229B, FAM3C, FANCI, FAR1, FARSB, FASTKD3, FAT1, FBXL6, FBXO21, FBXO30, FBXO31, FBXO4, FBXW7, FCHO2, FDX1, FEN1, FERMT2, FGD6, FGF2, FGFRL1, FGGY, FHL3, FHOD3, FILIP1L, FKBP9, FKBPL, FLRT3, FMC1, FMNL3, FMO2, FNBP4, FNDC3A, FOSL2, FOXK2, FOXN3, FPGS, FRAS1, FRMD4B, FRMD8, FRY, FSAF1, FSCN1, FTH1, FTO, FUZ, FXR1, FZD3, FZD7, FZR1, G3BP1, GABPB1, GADD45B, GADD45G, GALK1, GALNT14, GAN, GARRE1, GARS1, GAS2L3, GATA3, GATM, GBE1, GCC2, GCLC, GEMIN5, GET4, GGH, GHR, GINS4, GIPC1, GKAP1, GLB1, GLDN, GLE1, GLG1, GLI3, GLOD4, GLRX3, GMDS, GNA11, GNA15, GNAI2, GNMT, GOLM2, GPAA1, GPAT2, GPAT4, GPATCH8, GPHN, GPN3, GPNMB, GPR161, GPR180, GPRC5B, GPRC5C, GPS2, GPSM2, GPX1, GRAMD1A, GRB2, GRHL2, GRIPAP1, GRK6, GRN, GRTP1, GSDMA, GSTM3, GTF2A1, GTF3C2, GUCY2C, GYG1, H1-0, H1-3, H2AC21, H2AX, H2BC11, H2BC18, H2BC21, H2BC5, HADHA, HAGH, HBP1, HCCS, HCFC1, HDAC1, HDAC5, HDGFL2, HELZ, HEPHL1, HIC2, HINFP, HIVEP2, HK1, HLTF, HM13, HMBOX1, HMGCS1, HMGXB4, HMOX2, HNRNPH1, HNRNPUL1, HOXC13, HPCAL1, HPRT1, HS3ST2, HS3ST6, HSD17B14, HSD17B4, HSD17B8, HSDL2, HSP90AB1, HSP90B1, HSPA14, HSPA4L, HSPA5, HSPA9, HSPB1, HSPB8, HSPH1, HTATSF1, HTRA1, HUS1, HYI, IARS2, ICA1, ICE1, ID1, ID3, IER5L, IFIT5, IFNGR2, IFRD1, IFT43, IFT52, IFT74, IFT81, IFT88, IGF1R, IGF2BP2, IGFBP2, IGFBP6, IGFLR1, IGSF8, IL13RA1, IL17RC, IL1RAP, IL20RB, IL36R, ILF2, ILKAP, IMPDH2, INKA2, INO80, INPP4A, INPP5A, INPP5B, INSYN1, INTU, IPO13, IQGAP2, IRX3, ITGA2, ITGA6, ITGAV, ITGB1, ITGB4, ITGB5, ITM2B, ITPR2, IVNS1ABP, IWS1, JAG1, JAG2, JARID2, JMJD1C, JUP, KANK1, KANSL1L, KANSL2, KAT6A, KAT7, KCMF1, KCNK1, KCTD3, KDM1B, KDM2A, KEAP1, KHDRBS1, KIAA0232, KIAA0586, KIAA1217, KIAA1671, KIF13A, KIF24, KIFAP3, KLF2, KLF3, KLF5, KLHL15, KLHL23, KLK10, KLK12, KMT2E, KMT5C, KPNB1, KRCC1, KRT14, KRT15, KRT17, KRT19, KRT27, KRT35, KRT5, KRT7, KRT71, KRT75, KRT78, KRT80, KRT84, KRT85, KRTCAP3, KTN1, LACTB2, LAMB1, LAP3, LAPTM4A, LARGE2, LARP1, LARP1B, LCA5, LCAT, LCOR, LDB1, LEF1, LEMD3, LENG1, LGALS1, LGALSL, LGR4, LHX2, LIMCH1, LIMD1, LIN54, LIN9, LLGL2, LMAN1, LMAN2, LMF2, LMNA, LNPEP, LNX2, LPAR6, LPIN2, LPIN3, LRCH3, LRP2, LRRC26, LRRC45, LRRC49, LRRFIP2, LSM11, LSM14A, LSR, LTBP4, LTBR, LUZP1, LXN, LY6G6D, LYPD3, LYPLAL1, LZTS1, MAB21L4, MACF1, MACROH2A2, MAGED2, MALT1, MAN1A2, MAN2B1, MANF, MANSC1, MAP1B, MAP7, MAP7D1, MAPK13, MAPK9, MAPRE2, MARCKS, MARCKSL1, MARK1, MARK3, MAST2, MB21D2, MBD4, MBOAT1, MBTPS1, MCMBP, MCPH1, MCTP2, MCUB, MDC1, MDFI, MDN1, ME2, MEAF6, MED13, MED13L, MED16, MED27, MED30, MEIS1, MEN1, MESD, METTL21A, METTL6, MEX3C, MEX3D, MFGE8, MGA, MGAT5, MGME1, MGST2, MGST3, MICAL2, MIER1, MINDY2, MINDY3, MIOS, MISO1, MLEC, MLF1, MLH3, MLLT1, MLLT10, MLLT3, MMP1, MMS22L, MOCOS, MOGAT1, MOSMO, MOSPD1, MOV10, MOXD1, MPHOSPH10, MPHOSPH8, MPP2, MPZL1, MPZL3, MRAS, MRE11, MRPL19, MRPL22, MRPL35, MRPL42, MRPL46, MRPS21, MRPS24, MRPS25, MRPS30, MSL1, MSL2, MSN, MSX1, MT-ND1, MT-ND3, MT-ND4L, MT3, MT4, MTA2, MTBP, MTCH2, MTERF3, MTPAP, MTPN, MTRES1, MTRFR, MVK, MYEF2, MYH14, MYH3, MYO1B, MYO5C, MYO9A, N4BP2, NAA38, NAALADL2, NACC2, NALF2, NAP1L4, NAPRT, NARS2, NAV2, NAXE, NBDY, NBN, NCBP3, NCK2, NCKAP5, NCOA3, NCOA5, NCOA6, NCOR2, NCS1, NCSTN, NDE1, NDFIP2, NDRG1, NDUFA2, NDUFAF7, NDUFB2, NDUFS6, NEDD1, NEDD4L, NEDD8, NEK7, NET1, NEXN, NF1, NFATC3, NFKBIA, NIBAN1, NIPAL3, NIPBL, NKD1, NKTR, NME3, NME4, NNT, NOL8, NOP9, NOTCH3, NOTUM, NOVA1, NOXA1, NPAT, NPNT, NPRL2, NPTX2, NR1D2, NR4A2, NSD1, NSD2, NSFL1C, NSMAF, NT5DC1, NT5DC2, NTHL1, NUDT12, NUDT9, NUFIP2, NUMA1, NUP153, NUP155, NUP160, NUP42, NUP50, NUP58, NUP85, NUP98, NUPR1, NXPH3, OAZ1, OBI1, ODF2, ODF2L, OPTN, ORC5, OSBPL11, OSBPL6, OSTF1, OXA1L, OXLD1, P4HA1, PADI3, PAGR1, PAK1IP1, PAK2, PALB2, PALMD, PALS1, PAM, PANK2, PANX1, PAPSS1, PARD3B, PARD6B, PARD6G, PARK7, PARP16, PAXBP1, PAXIP1, PAXX, PBRM1, PCBD2, PCBP2, PCDH7, PCDHGC4, PCF11, PCIF1, PCK2, PCM1, PCSK1, PCYOX1, PDCD5, PDCL, PDE4D, PDE4DIP, PDE5A, PDE7A, PDE9A, PDIA3, PDIA4, PDSS2, PDZK1IP1, PDZRN3, PELI1, PELP1, PERP, PEX11A, PFKP, PGK1, PGP, PGRMC2, PHAX, PHB2, PHF1, PHF13, PHF19, PHF20, PHF20L1, PHGDH, PHKA2, PHLDB3, PHTF2, PIAS1, PIGF, PIGK, PIGO, PIM3, PINX1, PIP5K1C, PITPNA, PKD2, PKM, PKN1, PKNOX1, PKP1, PKP4, PLA2G4A, PLBD1, PLCG1, PLCH2, PLD3, PLEK2, PLEKHA3, PLEKHA7, PLEKHH3, PLIN2, PLK2, PLOD3, PLRG1, PLS3, PLXNA2, PMEPA1, PMS2, PNISR, POC1A, POC5, PODXL2, POF1B, POFUT2, POGLUT2, POLB, POLD2, POLH, POLR1E, POLR2F, POLR2G, POLR3GL, PPA1, PPA2, PPL, PPM1K, PPME1, PPP1R13B, PPP1R14C, PPP1R15B, PPP1R36, PPP2CA, PPP2R1B, PPP2R5C, PPP2R5E, PPP4R2, PPP4R3A, PPP4R3B, PRDM2, PRICKLE1, PRIMPOL, PRKAB1, PRKACB, PRKAR1A, PRKAR2B, PRKCA, PRKD3, PRKRA, PRMT2IP, PROM1, PRPH, PRR5L, PRRC2A, PRXL2A, PRXL2B, PSAT1, PSD3, PSEN2, PSMA3, PSMC2, PSMD11, PSMD4, PSMD8, PSME1, PSME2, PSMG1, PSPC1, PSPH, PSTPIP1, PTBP2, PTGER2, PTK2, PTK6, PTPDC1, PTPN14, PTPN18, PTPRA, PTPRE, PTRH2, PUDP, PUF60, PUM2, PURA, PUS1, PUS7, PWWP2A, PWWP3A, PYCR1, QRFPR, QSER1, RAB14, RAB15, RAB18, RAB20, RAB21, RAB24, RAB40B, RAB8B, RABEP1, RAE1, RAI14, RALGAPA2, RALGPS2, RAMP2, RANBP2, RASD2, RASEF, RASL11A, RASSF8, RASSF9, RB1, RBBP6, RBBP8, RBKS, RBM10, RBM12, RBM15, RBM23, RBM26, RBM39, RBPJ, RCC1, RCN2, RDM1, RDX, REEP3, REL, RELL1, REPS1, RESF1, REV1, REV3L, REXO5, RFC5, RFWD3, RGL1, RGS12, RHEB, RHEBL1, RHOQ, RHOT1, RHOV, RIC8B, RIGI, RIN2, RING1, RIOK1, RIOK3, RIT1, RLIM, RNASEH2A, RND3, RNF114, RNF149, RNF180, RNF187, RNF19B, RNF208, RNF216, RNF217, RNF38, RNF8, RNH1, RO60, RPA2, RPAP3, RPGRIP1L, RPLP2, RPN2, RPP30, RPS18, RPS20, RRAGB, RRBP1, RRP15, RRP9, RSBN1, RSF1, RTKN2, RUNX2, RWDD3, RYBP, S100A1, S100A10, S100A11, S100A13, S100A2, SAAL1, SACK1B, SACK1G, SAFB2, SALL2, SAMD5, SANBR, SAP30, SAR1B, SARS1, SAT2, SBF2, SBNO1, SBSN, SCAF11, SCAF8, SCAP, SCAPER, SCARB1, SCLY, SCN4B, SCNM1, SCP2, SCPEP1, SDE2, SDF4, SEC14L1, SEC22A, SEC62, SECISBP2L, SELENBP1, SEMA3F, SENP6, SERBP1, SERGEF, SERINC2, SERINC5, SERPINB13, SERPINB5, SERPINF1, SERTAD4, SESN3, SETBP1, SETD2, SETD5, SETX, SF3B2, SF3B3, SFN, SFR1, SFT2D2, SGK3, SGO2, SH3GLB1, SH3YL1, SHARPIN, SHBG, SHF, SHISAL1, SHROOM2, SIAH2, SIK2, SIPA1L1, SIRT1, SIX5, SKIC2, SLC16A11, SLC16A7, SLC1A4, SLC20A1, SLC25A33, SLC30A5, SLC35A1, SLC35G1, SLC38A1, SLC38A2, SLC39A8, SLC3A2, SLC40A1, SLC5A10, SLC67A1, SLC7A1, SLC7A11, SLC7A5, SLCO3A1, SLCO4A1, SLCO5A1, SLF2, SMAD1, SMAD5, SMAD9, SMAP2, SMARCA2, SMARCB1, SMARCC2, SMARCD1, SMARCD3, SMCHD1, SMDT1, SMPD2, SMPDL3B, SMS, SMYD2, SNAI2, SNF8, SNRNP25, SNRNP40, SNRNP48, SNTB2, SNX5, SNX8, SOD1, SON, SORBS1, SORBS2, SORT1, SOX9, SP1, SP3, SP4, SPAG9, SPART, SPATA6, SPATS2L, SPCS1, SPG7, SPIDR, SPINK5, SPINK6, SPINT1, SPOP, SPPL2A, SPPL3, SPRED1, SPRYD7, SPTBN1, SPTBN2, SPTLC2, SPTLC3, SRBD1, SRD5A3, SRF, SRFBP1, SRI, SRSF2, SSBP2, SSX2IP, ST6GAL2, STAG2, STAMBP, STARD10, STAT5B, STC1, STIL, STIM1, STK39, STOML2, STT3B, STX17, STX19, STX2, STX8, STXBP6, SUDS3, SUGP2, SUGT1, SULT2B1, SUPT20H, SUPT6H, SVIP, SYNGR1, SYNM, SYPL1, SYTL1, TACC1, TACC2, TACSTD2, TAF1D, TAF4, TAF8, TAMALIN, TASOR, TAX1BP1, TBC1D2, TBC1D31, TBC1D4, TBC1D7, TBC1D8, TBC1D8B, TBL1XR1, TBL3, TCEA2, TCF12, TCFL5, TCP1, TDP1, TEAD1, TEC, TENM4, TENT4A, TEP1, TERF1, TERF2, TES, TFAM, TFAP2A, TFDP2, TGDS, TGFB1, TGFBI, TGIF1, TGM1, TH, THAP4, THBS1, THYN1, TIAL1, TIAM1, TIMM13, TIMP1, TIMP3, TIPARP, TIPE3, TJAP1, TKT, TLE4, TLK1, TLN1, TLN2, TM4SF1, TM9SF3, TMBIM1, TMED4, TMEFF1, TMEM132A, TMEM154, TMEM160, TMEM192, TMEM205, TMEM218, TMEM237, TMEM238, TMEM258, TMEM263, TMEM39B, TMEM42, TMEM59, TMEM65, TMEM67, TMOD3, TMTC3, TMTC4, TMUB1, TNFRSF19, TNNI1, TNPO1, TNS2, TNS4, TOE1, TONSL, TOX4, TP53, TP53BP1, TP53I13, TP53INP2, TP63, TP73, TPD52L1, TPK1, TPM1, TPMT, TPST1, TRABD, TRAPPC2L, TRAPPC5, TRIB1, TRIB2, TRIM2, TRIM29, TRIM37, TRIM59, TRIM7, TRIP11, TRMT2A, TRPM7, TSC22D1, TSEN2, TSHZ1, TSHZ3, TSLIG3B, TSPAN12, TSPAN18, TSPAN6, TSPAN9, TSPO, TSR3, TTC14, TTC3, TTC39B, TTC7B, TTLL2, TTLL7, TUBB6, TUBG1, TUBG2, TUBGCP3, TUBGCP5, TUSC3, TUT7, TXNDC17, TYW3, U2SURP, UBA52, UBAC1, UBB, UBE2O, UBE3A, UBL3, UBP1, UBTF, UBXN1, UBXN2A, UBXN4, UCKL1, UFSP1, UNG, UPF2, UPK3B, UQCRC1, URI1, UROD, USP12, USP16, USP24, USP46, USP7, UTP18, UTP20, UTP25, UTP3, UTRN, VAMP5, VAMP8, VAV3, VDAC1, VEGFA, VSIG8, VSNL1, WAC, WDR41, WDR43, WDR47, WDR62, WEE1, WIPI1, WNK2, WNT11, WNT5A, WRN, WWC2, XG, XIAP, XKRX, XPO1, XRCC5, YAP1, YDJC, YEATS4, YES1, YIF1A, YLPM1, YTHDC1, YTHDC2, YTHDF2, YWHAB, YY1, ZBTB41, ZBTB44, ZC2HC1A, ZC3H13, ZC3H7A, ZC3H8, ZCCHC10, ZCCHC2, ZDHHC13, ZDHHC18, ZDHHC8, ZFAND3, ZFHX3, ZFR, ZFYVE9, ZMIZ1, ZMPSTE24, ZMYM1, ZMYM3, ZMYND11, ZNF148, ZNF205, ZNF226, ZNF277, ZNF281, ZNF292, ZNF318, ZNF32, ZNF326, ZNF428, ZNF451, ZNF507, ZNF518B, ZNF567, ZNF569, ZNF608, ZNF609, ZNF644, ZNF653, ZNF689, ZNF704, ZNF750, ZNF827, ZNHIT6, ZNRF3, ZRANB1, ZSCAN2, ZUP1

Column: 12864_2024_10820_MOESM7_ESM.xlsx-up_cx_uni-up_cx_uni
Genes (25): ATF6, FOXN1, HES4, LEF1, MAFB, MAX, MIER3, NFE2L1, NFE2L3, NFX1, NME2, REPIN1, RORA, SMAD1, SP6, TBX3, THAP5, TSC22D3, ZBTB43, ZNF205, ZNF583, ZNF618, ZNF655, ZNF710, ZNF768

Column: 12864_2024_10820_MOESM7_ESM.xlsx-up_cxirs_both-up_cxirs_both
Genes (7): BACH1, BHLHE40, KLF3, KLF5, TOX4, ZNF608, ZNF750

Column: 12864_2024_10820_MOESM7_ESM.xlsx-up_cxme_both-up_cxme_both
Genes (5): FOSL2, HBP1, HOXC13, JARID2, MBD4

Column: 12864_2024_10820_MOESM7_ESM.xlsx-up_irs_uni-up_irs_uni
Genes (16): ATF3, CUX1, ELF3, GATA3, GRHL3, ID3, IRX3, KLF2, MXI1, MYC, NFIL3, NR1H3, PBX2, TFAP2A, THRB, ZFP36L1

Column: 12864_2024_10820_MOESM7_ESM.xlsx-up_me_uni-up_me_uni
Genes (17): BNC1, DLX4, ESRRA, FOXP4, GLI3, MTA3, PRDM1, RARB, REL, SMAD2, SREBF2, TET2, TMF1, ZBTB7A, ZFHX3, ZMIZ1, ZNF503
